Paper: PMC8908373
Gene lists read by software from the paper's tables and supplementary files (Rummagene). Names were converted to human gene symbols, whatever the organism studied; row order is not kept.

Column: Table_2.xlsx-gene-AMBRA1
Caption: Click here for additional data file
Genes (220): DNAJB9, CX3CL1, ATG4A, CASP8, PEX14, GABARAP, ATF6, IFNG, MYC, RB1CC1, TSC1, CHMP2B, IKBKE, BCL2L1, RELA, CDKN1A, APOL1, ATG4D, RAC1, RAB11A, SESN2, MAP2K7, HDAC6, NRG2, PPP1R15A, BNIP1, RAB5A, RACK1, MAPK8, PRKCD, CANX, SH3GLB1, MAPK1, EEF2, ATG101, DDIT3, PEX3, ARSB, CASP4, ATG4C, CAMKK2, CFLAR, GABARAPL1, ATG2B, GAPDH, GAA, RHEB, ITGA3, ITPR1, TP73, ATG3, ATG4B, PRKAB1, BNIP3, EIF4G1, RGS19, PARP1, NPC1, ATG5, EIF2AK2, IKBKB, FAS, TNFSF10, NKX2-3, MTMR14, BCL2, VAMP3, ATF4, WIPI2, SPNS1, FADD, RAF1, MAPK3, CAPN2, DAPK1, SIRT1, BIRC5, SUPT20H, CCR2, VMP1, BIRC6, GOPC, MAPK9, ATG16L1, MLST8, DAPK2, CTSB, NRG1, GABARAPL2, ATG9B, ATG12, UVRAG, ST13, PINK1, TP53INP2, WDFY3, PRKN, BAK1, GRID1, PTEN, ITGB1, SERPINA1, HSPA8, WIPI1, RPS6KB1, PRKCQ, CDKN1B, HIF1A, HSPB8, ATG7, HSP90AB1, BNIP3L, ATG9A, VAMP7, TP63, LAMP1, DNAJB1, SAR1A, EIF2S1, FOXO1, EEF2K, TSC2, PEA15, ARSA, ULK2, BECN1, VEGFA, CHMP4B, USP10, FOS, CXCR4, ZFYVE1, ITGB4, SIRT2, SQSTM1, CCL2, NLRC4, MAP1LC3A, ERN1, KIF5B, WDR45, ATG2A, KLHL24, ULK1, ATG16L2, DLC1, PTK6, TMEM74, RAB7A, RB1, CAPN10, ATIC, MTOR, CTSL, NAF1, STK11, P4HB, TBK1, TM9SF1, CASP3, RAB1A, MBTPS2, CD46, EIF2AK3, ERO1A, PIK3C3, TUSC1, WDR45B, RAB24, LAMP2, EIF4EBP1, IRGM, CALCOCO2, BID, CTSD, ARNT, RAB33B, FKBP1A, FKBP1B, EGFR, ATG13, MAP1LC3B, GRID2, MAPK8IP1, IL24, NBR1, SPHK1, DRAM1, DIRAS3, TP53, PELP1, CLN3, NRG3, BAG3, BAX, FOXO3, NCKAP1, GNAI3, ATG10, NFE2L2, NFKB1, HSPA5, ITGA6, NAMPT, PRKAR1A, ULK3, CAPNS1, ATG14, RPTOR, PIK3R4, HDAC1, ERBB2, HGS, CAPN1, BAG1, MAP1LC3C, RUBCN, CDKN2A, EDEM1, CASP1

Column: Table_3.xlsx-SupplementTable2genelncRNACorre-ARGgene
Caption: Click here for additional data file
Genes (195): DAPK1, FAS, KLHL24, AMBRA1, VEGFA, EGFR, PIK3R4, ATG2B, GOPC, EIF2S1, CDKN1B, CASP8, STK11, SESN2, PARP1, ERN1, PRKCQ, RAB24, MBTPS2, NRG1, BNIP3, CD46, ITGA3, GABARAPL1, RAB5A, EIF2AK2, VAMP3, RPTOR, SIRT2, ARSA, PIK3C3, MLST8, CXCR4, CCR2, ATG10, RAF1, EIF4EBP1, FOS, PEA15, HSPB8, CFLAR, CDKN2A, TP53INP2, APOL1, DIRAS3, HGS, ATG2A, TP53, ZFYVE1, ATG5, LAMP1, TM9SF1, WIPI2, ERBB2, ARNT, ATIC, ATG4C, LAMP2, CANX, BAX, ATG9A, CLN3, DLC1, BCL2L1, BID, GRID1, CTSB, GAA, BAG3, ATG16L1, ATG7, NLRC4, EEF2, GNAI3, ATG16L2, USP10, MYC, P4HB, NAMPT, BCL2, ATF4, CX3CL1, PTEN, CHMP4B, RAB33B, CASP4, TBK1, MAPK9, ULK2, FOXO3, ULK3, GABARAP, CDKN1A, MAP1LC3C, FOXO1, TUSC1, WDFY3, GABARAPL2, DDIT3, SERPINA1, SQSTM1, EEF2K, VAMP7, PRKAR1A, DAPK2, RAB11A, RPS6KB1, ITPR1, RB1CC1, HIF1A, HDAC1, TSC1, MTOR, SAR1A, RB1, BNIP3L, IKBKE, PRKAB1, FKBP1B, RELA, ATG4A, EIF2AK3, KIF5B, SIRT1, MTMR14, WDR45, CALCOCO2, ITGA6, ATG3, RGS19, DNAJB9, ITGB1, RHEB, BIRC6, MAPK1, WIPI1, CAPNS1, BAG1, CHMP2B, MAPK8IP1, RAB1A, FADD, HSPA5, CASP1, NBR1, NPC1, ATG4D, IKBKB, NAF1, CASP3, EDEM1, FKBP1A, NFKB1, ITGB4, PEX3, CTSD, SH3GLB1, MAP1LC3A, CAPN1, PPP1R15A, HDAC6, MAP1LC3B, CCL2, MAPK8, ATG4B, IL24, HSPA8, BIRC5, HSP90AB1, DRAM1, UVRAG, NCKAP1, GAPDH, TSC2, PELP1, BECN1, SPHK1, CAPN2, PEX14, ST13, MAP2K7, BNIP1, EIF4G1, RAC1, ATF6, TNFSF10, CAPN10, RAB7A, ATG12, ARSB, BAK1, ULK1, CAMKK2, PINK1, MAPK3
